Paper: PMC12381608
Gene lists read by software from the paper's tables and supplementary files (Rummagene). Names were converted to human gene symbols, whatever the organism studied; row order is not kept.

Column: BCP-91-2507-s001.docx-3-
Genes (18): FAU, PSMD1, RPS13, RPS15, RPS16, RPS17, RPS18, RPS19, RPS20, RPS21, RPS23, RPS24, RPS25, RPS26, RPS27, RPS28, RPS29, RPS5
